Paper: PMC2920636
Source: Rummagene, which extracts columns of genes from supplementary tables. Genes are given as human symbols even where the study used another organism, and not in the table's order.

Column: vetres-41-70.nxml--Functional_class
Caption: Host cell gene transcription significantly modulated by E. bovis infection (selected)4 hTranscription/TranslationKLF4KLF5NR2F1PRICKLE1FHL2CAMTA1CRYMEIF4EMRPS6PPARGSignal transductionSOCS1DKK3STK38LPPP1R1BPTGER4RASD1FGL1GPR116LGR4ARHGEF11APLP2PTPN1RAB26RASGEF1BRUVBL1CHPSPARCL1Nuclear proteinSNRNP25MetabolismLipidsCH25HOLR1ELOVL5ELOVL6NAMPTACOT7IDI1SCDHMGCS1ACAT2FASNFADS1FDPSFABPPLD1NSDHLACER3CarbohydratesSTBD1CHPFSULF2UGGT2EXT1MTHFD1LMTHFD2ProteinsPSAT1PSPHGOT1GPT2WDYHV1Nucleic acidsCTPSRRM2Energy productionMDH1OtherSFXN1TransportSLC31A1SLC25A4SLC2A3TINAGL1TFRCCell cycleCCNE1PMP22S100A4S100A2PTTG1Cell growth/proliferationCYR61EGR1FGF1VEGFAVEGFCCSRP2SERPINE2CD320Cell structureFGD4PALLDMAP1BTUBBCell adhesionVCAM1THBSTHBS2LGALS1TPBGCLDN16PARVBLAMA3Stress responseSERPINH1ApoptosisCYCSTIMP4Immune responseIL8CXCL5CXCL1CCL26CXCR4SERPINE1PLAUPLATC3CFBC1QBPCD200TAP1Unknown functionSYNGR2DBNDD2FIBINGLIPR2B9D1GPM6BPALDHIGD1DSELM
Genes (113): APLP2 RUVBL1 CXCR4 CFB ADGRF5 CYCS CD200 CHPF ACER3 STBD1 FADS1 FGF1 SLC25A4 DBNDD2 ELOVL6 CXCL1 PTTG1 MRPS6 RAB26 ACAT2 B9D1 PSPH PSAT1 RRM2 VCAM1 C3 FIBIN CRYM FGL1 THBS1 GPM6B PPARG PALLD PALD1 CH25H ARHGEF11 SERPINH1 ACOT7 PARVB MDH1 STK38L KLF4 SFXN1 SLC2A3 PLAU EIF4E SERPINE2 UGGT2 SLC31A1 CTPS1 PMP22 GOT1 FHL2 RASD1 SNRNP25 CCL26 CSRP2 OLR1 TIMP4 FASN TINAGL1 PTGER4 MAP1B NAMPT TPBG SERPINE1 EXT1 NTAQ1 FGD4 DKK3 LGALS1 PLD1 PRICKLE1 LAMA3 CXCL5 MTHFD1L RASGEF1B LGR4 SYNGR2 ELOVL5 TFRC KLF5 SELENOM SCD TAP1 NSDHL C1QBP GLIPR2 PTPN1 SOCS1 SPARCL1 EGR1 NR2F1 S100A2 MTHFD2 VEGFC IDI1 CCN1 GPT2 CLDN16 PPP1R1B CCNE1 SULF2 CAMTA1 VEGFA FDPS PLAT S100A4 CXCL8 HMGCS1 THBS2 CD320 TUBB
